Source: Rummagene, which extracts columns of genes from supplementary tables. Genes are given as human symbols even where the study used another organism, and not in the table's order.

Genes (1595): MTR ZDHHC6 GNG2 TLCD2 SLC39A14 TFEB GARS1 KCNJ8 PSMG4 RNF214 CCN2 SPSB2 BCAN PROSER2 DYNC1H1 SEC61A2 TXNL4B SLC25A51 AGFG2 GRIP1 AJM1 ANTXR2 CLDN15 AKR1B1 PRR12 SYDE2 KIF17 DBNDD2 TRPT1 CLCN4 MUTYH ZIC1 CCN1 COA6 ST6GALNAC2 PWP2 MMP3 ALAD MARVELD1 CFAP251 COA8 UBE2E2 DNAJC16 VEGFC MBTPS2 PAX8 TNFRSF25 PFN2 METTL5 SMARCA2 TOX ADARB1 NMNAT1 NOAZFP LHPP CNPY4 NBDY CTSO B9D1 CPT1C SPATA13 TBKBP1 SPACA6 NUDT22 SLC24A1 ACOT13 ARFRP1 DGKI KBTBD6 TUBB3 BRD3OS RYBP TPM4 CLYBL SRR NIT2 LCMT2 COL5A1 VPS35L TCN2 ECSIT TRAPPC9 SDCCAG8 SCARA3 NPHP4 SMIM10L2B LYAR AP3B2 ST3GAL3 TAF15 SHC2 FOXK1 TSHZ2 PCDHB7 PPT1 FOXA1 GATC SIN3A PTRH1 FOXD2 SSH1 TTC28 MSANTD3 ARHGEF40 DCUN1D5 D2HGDH PCID2 BTN3A3 KLHL27 SLC38A3 PTCHD1 IFT140 MAGEE1 F8 THBS1 NFE2L3 MCTP1 WDTC1 CCDC50 FRMD3 RASSF1 FUCA1 STAT2 CCDC61 SP110 MED30 LRRC2 FAH PTK2B PALM2AKAP2 TMEM42 TNFAIP3 ITGB3 PCDHGB2 CRELD1 THTPA STN1 KHDC4 SLCO4A1 ATP1B3 VIPAS39 XYLB SFXN2 NFKBIB RAD51D APOLD1 THBS4 EPB41L4B UBN1 OAS1 GLIS3 CCDC24 ADAMTSL5 DPAGT1 DHRS7 IFT172 XYLT2 BEST1 TMEM38A UTP18 EML3 SPATA2L SLC16A9 REEP6 NHSL3 TOP2A OGFOD2 CYB5D2 CCDC28B ASAP3 ZNF462 DGKA VPS13D DRC8 RFXANK CYSTM1 APOL1 TMEM102 P3H2 COQ8A RAPGEFL1 PIGV ENTPD5 PPP2R5B ZNF175 SPAAR ATP5PD ZC3H11A TPM1 PGPEP1 HRCT1 RHNO1 AJUBA ACTR5 NFIC GLYCTK BCL2L1 DNAJB6 VAMP2 IFT20 ADAMTS6 GSAP NAT9 ANKS3 ACBD4 IFT122 ACP6 THNSL1 KAZALD1 ACOT9 DUSP8 RNF213 IDE S1PR3 INTS15 PYCR3 CHST11 UIMC1 POLR1G TGM2 ANKRD10 TTC12 ITPRIP CMTM3 CDH13 FUT8 INTS5 SH3RF1 ETFBKMT AMACR PEA15 PEX6 PCYT1B ALDOC MICALL2 PREPL IL18 TMEM141 ABCA1 HMGCL VMAC TNIP2 TMEM175 PAOX FAM187A REXO5 BATF3 PIPOX TKFC LFNG PLCXD1 HAUS5 SMIM14 WDR25 LIG1 C3orf18 TPST2 TGFB2 ZSWIM3 ZBED3 B4GAT1 MYL12A RTKN HMCN1 ANKLE2 CDPF1 SLC48A1 NPIPA5 ABCC9 CRY1 MAP3K6 SLC35G2 HNRNPD ICA1 STRADB PKIB PRMT6 STAMBP NT5C2 NES MIEF2 DDX31 NIPSNAP1 AMD1 PCDHB3 CNDP2 ERRFI1 NT5DC3 SPHK1 NLGN4X PLCD1 AFP ARPIN GJA1 EFHD1 TIAL1 LYSMD4 ZNF774 HDAC7 NRM PPP1R14C BMPER ZPR1 ZNF324B SAMD4A ZNF202 ROGDI HGSNAT SYCE2 CLEC2B SOX12 FAM124A CBY1 SQOR ADAMTS10 IER5 TRIM65 COG5 OPTN ENDOD1 NAP1L5 TUBB C1RL ETV5 CYTH3 B3GALT9 GTF2H1 GVQW3 METRNL ATP9A ZNF580 PRRT2 TRAPPC1 DLC1 DNAJC30 DUSP3 NRG1 PLD2 FGGY ZNF76 TP53I3 RGMA UNC5C ACOX1 GGACT DHRS4 SETMAR STOML1 ZKSCAN5 UFL1 CUBN MCC ADAT1 NLGN2 PNPO SHMT1 KIAA0319L INAFM1 NUDT8 RECQL5 KBTBD4 DAPK1 ARSG TRIM11 CBX7 CBARP PCDHGB1 C1orf74 TM7SF2 SLC16A14 MXD3 MAP1A ZNF536 VLDLR C14orf132 STRADA ATP6V1C2 CALML4 GSTA4 FBRSL1 RGL4 TCF25 AMIGO2 CENPP DALRD3 CAPN10 FBXO36 TNPO1 ABCB6 TRIM66 RWDD2B SLX4 C5 RGS9BP GBP1 TENT4A GAMT JRK DLX6 PPAN-P2RY11 TADA2A HOXD11 BMP4 CPLANE2 C6orf62 MXRA8 NEK8 NCAM1 EBF1 MAP1LC3B ZNF862 SPRY2 PKD1 RSL1D1 CHSY3 R3HDM2 DCAF11 TIMP3 C22orf23 FOXRED1 PRRT3 PRRG4 KLHL22 IL15 PSMB9 PARP6 FOSB SMIM3 SLC37A4 GPRASP2 HINT2 VSIG10L ATP13A2 PFKL METTL27 MBD1 CHCHD4 ZNF671 RBBP9 HSBP1L1 HEATR6 TP53INP2 SMAD7 TEP1 CEP131 TSC22D4 ZNF287 OSER1 ABHD16A CDR2 DHRS11 FNTA ZSWIM4 MRPL24 MAST4 NUDT3 IL12A SLC44A2 LONRF3 SPTAN1 CMPK2 PHYH ZNF436 ZRANB1 CXXC1 GNL2 FIBP SH2D3A SLC25A29 REX1BD PARP1 MED11 SF3B6 ETS1 KDM4D DUSP6 PABIR3 CASQ2 GALNT16 FDXACB1 ZNF691 KHK LYRM4 PAGR1 RAB3B STX11 PUS1 SMIM29 PPP1R15A ITGB4 NTPCR TMEM53 PIP5KL1 RAB36 ALDH3A1 ZBTB8B FANCF G6PC3 CYP4V2 REXO2 KLC3 RAP1GAP2 PPARGC1A TTC39B KLC4 RADX USP30 CLIP3 ZNF263 PPP1CC CHKA TXNRD1 LDAF1 RPP25L FBXO4 FOS ADM PARP10 WLS ZNF784 RAB4B GATA2 KLHL4 SEPHS2 RAB26 FAM234A PAAF1 ZNF205 SLC39A11 ZNF232 PLBD2 GDF15 GNPNAT1 ZBTB37 SLC25A43 SLC16A13 TMEM134 FLOT2 ZYX C12orf75 RPRM CRTC2 HNRNPDL TRAPPC6A CCDC106 ADRB2 DEGS1 CELSR2 IRAK2 ZC3H10 PTCH1 USP40 TMEM70 DBP AMIGO1 PPP1R3D ADAMTS15 PIP5K1A OVGP1 BTN2A1 PRXL2C CERS1 FASTKD5 NDRG4 SLC2A12 SLX4IP TEPSIN BCL9 CDC42SE1 ORC6 TNFRSF11B MRPL40 ZNF619 HEXIM2 ARHGEF4 TUT1 ZNRF2 RPL36A-HNRNPH2 LRSAM1 LMF2 AEN PGM2L1 AMDHD2 PIGX TET3 TMEM177 DISP1 GANC KRT15 MYLK LOC102724159 PCDHB9 SIGMAR1 BABAM2 IGF2BP2 COPG2 NTAN1 VMA22 MAP6D1 EPHA3 FAM120C DYNLT2B ACSF2 SEMA4F BRPF3 TRANK1 PXDC1 RND1 THBS3 PRICKLE2 SYT11 MRM1 COL21A1 BID NDUFA7 TSPYL4 FBXO45 LURAP1L KIAA1143 WBP1L PTPN18 MRRF HNRNPA1L3 ANGPTL4 TSKU TMEM8B RHEB EMP1 CDC45 AAAS ARRDC2 ATF4 SLC35F2 SLC7A6OS PAQR8 ZCWPW1 C4A PIERCE1 SSBP2 PMAIP1 CDK5RAP3 MYC ZNF599 POMK TMEM44 ANK1 TTLL1 CCNB1IP1 MAMSTR TMEM221 SLC5A3 CDR2L HSD11B1L NTN4 FUT2 ETFB PAPLN CASTOR1 CRABP2 BLTP3A STX1A SNAPIN SELENOS KIF26B MR1 ZMYND8 CSRNP2 SERPINB7 KLF4 SRGAP3 FAM161B H2BC5 RPS27L METTL3 KIAA0319 ALG6 PCYT2 TMEM182 MKS1 RETSAT RFTN1 PGAP3 INPP1 MPP3 HUWE1 RIN2 RNF44 PPP1R3E PPA1 WTIP TRIB1 PIGW RBM43 TUFT1 ARHGEF28 ATP23 CNBP DERA RPRD2 PPIP5K1 PVR SLC33A2 MEMO1 FUBP1 PLEKHG1 NBPF1 ZDHHC12 SREBF1 SMAD1 BDNF LRRC51 WNT7B ANKRD11 CFAP68 CREB3L4 ZSWIM5 UBAP1 MVB12A DUS2 PSMC3IP CKS2 ENPP6 EGR1 KCNJ14 KRT80 CAP1 TNXB TTC31 TXNRD3 RBPMS ZNHIT2 FAM107B GADD45A GCDH YARS2 IFT70A ACAA1 QTMAN ENOX1 DET1 COPA IRAK4 MAGEF1 LRBA SINHCAF PCSK1 MED18 KCNK2 H6PD ANXA4 COL4A5 SLC12A6 KIFC3 SDSL IRS1 TARBP1 SMURF2 IL18BP HAUS4 CCDC71 TBL1X ASB16 SNRPG CNN1 LANCL3 MPLKIP MARK3 IGFBP3 ADGRE1 GPHN SHISA2 SRF KCMF1 GSDMB RABL2A CMC2 P3H4 SGMS1 ASB13 ARSD CD99L2 ATXN7L1 COPG1 DCAKD MBLAC2 SLC38A6 DNHD1 LAMTOR5 ATP8B1 C2orf68 KICS2 IFI35 TCAF1 FMC1 NWD1 TMEM254 NAA80 OSCP1 ANKLE1 ACP1 RNASEL BPGM SHQ1 BCAR3 TMEM161A ADM5 GLG1 POLR2G WWOX AGTRAP ACY1 COG8 MAPK8 JMJD6 PGAP2 PEX1 ZDHHC23 TMEM101 SLC9A8 HADH MLLT11 FHL2 NPIPA8 ANK2 ARHGEF6 C22orf39 MINDY4 ZNF217 WDR54 POLR2K CBX5 STK38 SLC36A1 PFDN1 DLX2 NR4A2 PARN CNPPD1 OAS2 PCYOX1L GPRC5A UCP2 JUN PTCD2 SDC2 LENG9 SOX15 RGS10 NUMB ZNF207 TBC1D3E ZBTB3 ACACB STON2 RAB3A C2CD2 GUCY1B1 CEP41 SMC1A SSPN NR1H3 SH3BP4 ACADS TLR4 TNS2 LOC102724023 SAV1 TCEA2 TRMU FDXR ENOX2 FEZ2 CPED1 MLYCD COL4A6 TENM4 HSPG2 CIRBP CYB561D1 SH2B3 RFT1 DMPK PNO1 PLEKHO1 NAGLU CLTCL1 SLC50A1 IL11 CCDC180 AXIN1 CRLF3 ZNF362 TMEM45A TMEM171 CD14 GALNT17 SWSAP1 FAM13B SLC1A3 CLCF1 UBE2J1 CYP27C1 WDR31 HLCS TMTC4 CNST NEFL RGS4 RUSC2 PRSS35 ABCA7 SDHAF4 NDUFV3 XRCC1 EME1 AFAP1L2 FBN1 STARD13 CADPS2 ASH2L TOM1L2 ABL2 PYROXD2 DIPK1A EHBP1L1 TENT5C SLITRK3 MAF PIK3C2B PRUNE1 POLD4 WBP1 CDC26 SNX22 CRYL1 RILPL2 BLOC1S4 DHRS3 CES2 OLFML2B ENHO XRRA1 SPATA20 DLG3 COX15 STRIP1 MTRF1L CUL7 PIK3R3 OPN3 EEF2K ALDH6A1 RTEL1 CLDN1 LAMC2 FGF5 VPS33B KAT14 DBN1 MPPE1 TLCD1 GTF2E2 IL27RA PLCH1 RRAS2 PTK7 SIX5 MRAP2 SEC14L1 TARS2 CSTF2T NCSTN GRIPAP1 LNP1 IER3 CREB5 DLG4 GSTZ1 CYB561 WDR45B PRKDC ABCA2 CGRRF1 ACSS1 RPUSD3 PICK1 DRAM1 UPK3BL1 FAM120B CUL9 POLR3E NOL4L BLOC1S5 RRAGC MAP2K3 CCDC171 RMDN1 IFITM1 LATS2 E2F5 MAP2K6 MAP3K12 SH2D4A RIN1 UBE2D2 SYNE1 BET1L PPP1R13L SIRT3 SLC26A1 NMI SSH3 HDAC6 ALDH7A1 ZNF688 MFHAS1 BDH1 CHIC2 RPS6KA2 PCDHB2 SMIM10L2A BMF BEND7 PCDHB16 TM4SF1 AMMECR1L PWWP3A LTBP2 VPS52 NGF PDP1 ABTB2 NYAP1 PPIL1 DTWD2 SLC9A3 GOLGA1 NICN1 EPM2A NLRX1 AJAP1 SOX21 GLS DCP1B SEMA7A AKNA ZHX3 PRPF40B LOXL3 SPACA9 CPSF3 MAFF BACC1 DHTKD1 NRSN2 CPT2 DUSP5 ZBTB22 DCLK2 COQ4 TPCN2 DNAJC22 FAM89A H2AC11 NQO2 SIDT2 INKA2 NOP16 ERLIN2 MTOR APEH ZNF114 CSRNP1 FGFR1OP2 LPCAT3 TMEM129 TIAM2 IKZF4 ACTMAP TMEM39A SYDE1 PCDHGA9 SEC22B PBX1 PIK3AP1 LY96 INTS3 BTN3A2 ARMC2 DOP1A C19orf44 APOL6 LIAT1 TAGLN GPR75 PMF1-BGLAP LYRM9 PM20D2 MX1 COQ8B KLF6 DDX17 USP31 PDGFC SPRY3 ASL MAGOHB RUSF1 PLSCR3 NT5E APOBEC3F HOXC6 PDE1C C17orf58 PNP SLC4A3 AP4B1 SH3RF3 RAD51B SELENOK LIF MATCAP1 PEX39 PCDHGA4 CRISPLD2 CHRNB1 PTTG1IP ST3GAL6 UBE3B C11orf71 BEND6 KATNB1 AVPI1 DYRK1B SPANXD MAGI2 OXLD1 RAB11FIP5 PIGP GLE1 ERMARD CDK8 SLC25A10 PEX11B H2BC6 MEIS2 DECR1 KLF3 LZTS1 GATD3 NREP SPRY4 GRPEL1 MORN4 CYFIP2 ZBTB14 FOSL2 ETV4 AOC2 MRPS6 ANXA2R WDR91 PIGM CYP27B1 MARCHF5 NEURL1B TMEM107 KIAA1671 PINK1 AHNAK2 ZSWIM1 MYORG ZC3HAV1 CRISPLD1 PARS2 MYL5 NCK2 DNAJB5 TRIM45 DHRS4L2 SPANXB1 GLIPR1 ATF3 STC2 SLC9A5 MIMS1 ARB2A SHROOM1 ELF3 RAB6B DHX15 FBF1 C10orf88 HDDC3 AGPAT1 MLH1 MSH5 STXBP5 GBA2 FHIP2B ALDH5A1 IFT43 AMH BTN3A1 MICAL1 SLC7A6 OBSL1 RTL8B HLF SARS2 ARHGAP25 TMEM187 TRIM9 CLP1 ANKRD13C MRPS18B CROT POLR3GL RNF215 RFLNB PLPP6 ARHGEF9 NHLRC3 SPIN4 HEXD COG4 ZDHHC24 MCOLN2 VAX2 NCF2 AKIRIN1 EHHADH CYP26B1 KDM8 MCCC2 CAV2 SOX18 TUBA1A ZNF326 CAB39L COL9A2 CFAP418 ISG15 GJB2 ATAD3B AFMID WDR5B PLA2G6 BKGD SKIDA1 LAP3 ZNF772 STARD10 NRP1 FYCO1 CHMP4A TGIF1 DPY19L3 PEG10 C2orf81 GPR176 KBTBD7 RMI1 AMOTL2 IFT70B OASL TRMT61A MOCS3 BRI3BP PLK2 ALDH16A1 CCHCR1 MANSC1 SRBD1 CDH10 WNT10B PLAUR SEPTIN4 ANO7 CAMK2N2 SRD5A3 CRAT YRDC MTHFR MLKL PHETA1 SLC4A8 DCAF8 EVI2A ASTN2 C16orf95 KIAA0513 SFI1 OSBPL5 ENTREP1 SLC67A1 TSHZ1 PPP2R2A FAM193B PDCD1LG2 SPRED1 TMEM94 KCNAB2 SYNE3 SLC27A1 DLX5 B3GNT9 NAT14 IQCJ-SCHIP1 DEPP1 GLB1L DUSP4 SLC45A1 GFAP SLC3A2 GPR3 EDN1 OSBPL7 TRIP10 TRADD NSMCE2 JPH2 TBCK RNF170 SH3PXD2B ANKEF1 TMEM165 TBC1D4 FRMD6 MDP1 CDC14B PRAF2 ARG2 RNF24 XPC HOOK2 PMS2 KCNK1 MRPS21 PCDHGA1 SDC3 SLC2A10 PLEKHB1 C3orf62 AHCYL1 MSX1 PARM1 NPIPA9 ZNF18 NR4A1 ACP2 KLHL29 ABHD14B ACAD10 HUS1 SLC22A23 SEMA5A ERMAP EID2B COX20 KHDRBS3 ATG16L2 CZIB SAT1 AFAP1L1 HBEGF YJEFN3 NIT1 CFAP263 KANK2 SERPINB8 DACH1 SERINC5 DDAH1 TINCR MAP2K1 KCNMB4 AGTR1 RUFY1 POU3F2 RIPOR2 RNF217 ZNF69 NSMCE1 HERC6 S1PR1 SACK1G RAB29 TNFRSF10C PARP9 ROM1 PDGFB PBX2 IFIH1 ZNF185 SSC5D RBFA NDRG1 RBKS SLC35E2B CAT ZIK1 NPIPA1 FSTL3 PRDX1 PPOX IL31RA PRKAG2 MAFK CEACAM19 E2F2 NXPE3 TAF4B PITPNC1 TOR3A JDP2 SUOX VPS16 GABRQ HIBADH CYBC1 RALGPS2 TPD52L1 SAP30L DHX58 ACAD11 ERCC4 NDP ANKRD40 FUZ SLX1B SLC35H1 LMLN FGF1 CCDC89 JMJD7 RBM15 KSR1 PPM1L RPIA REXO4 SLFN5 NPIPA7 ORAI3 PTRH2 TMEM256 BPHL RIMBP3 RAB3IL1 SYT12 GNB1L TRIM22 AIRIM ZFTA RMI2 LCAT BLOC1S3 KMT2B TK2 CCDC159 KIFAP3 ABCC2 KRTCAP2 HEMK1 ZNF554 CCDC142 MAGED1 RNF149 FAM219B PIGZ SPEG ATG10 PAN2 TM4SF19 CAPN15 PTPN21 COX19 SPACDR FAM86B1 PCDH18 GEM EVI5L SIAH2 DHX34 NPIPA6 PAPPA DBNL SLC27A3 TEAD3 PHKB GRIK2 SLC22A4 TMEM143 STX3 PRR3 STOX2 NT5DC1 CLBA1 S100A4 AKR1C1 SERPINE1 POFUT2 PDE9A PARP3 FRAT1 SPG11 ZNF697 FAXC OAS3 CRYBG1 POLR1C RFK CDON GADD45B MTSS2 CRYBG2 TIRAP CENPH ST7 KCTD11 ALDH3B1 DGCR6 ELOVL5 DYNC2I2 SERPINH1 NUDT18 FAM149A SOCS7 RNF182 EVI2B NEDD4L OSGEP RCAN1 ANO8 TXNDC15 SOX2 TMX4 PYCR2 PDRG1 TPCN1 CCDC86 SIRT5 FMO5 PSMB10 CENPS CCND1 SCRN2 PTPRE MSRB2 ZNF618 PCDH17 LZTS3 NOL3 IFITM3 ALKBH6 FBLIM1 PLEKHG4 CTBP2 ANKMY1 XBP1 TSPAN5 NPAS2 OMA1 SDC4 MIB2 ELMO1 ADCK1 CCDC74A SKP2 SLC25A11 SESN3 ARFGAP2 NIP7 EEF2KMT ELOC ADD3 GSS STBD1 SMG5 NDST2 CA13 UBA7 SLC43A2 CD274 MED21 IDH2 TEX10 HSPA6 SP140 FBXW4 NUCKS1 PRELID3A CNTNAP1 SLITRK5 TWNK
Column: 41598_2025_97688_MOESM7_ESM.xlsx-U251-ID

Genes (1591): CLYBL ACOT9 TCF25 NLGN2 NDUFA7 OGFOD2 KLHL29 ADM5 PLA2G6 TRIM22 TRAPPC6A SPACA9 SLC2A10 PCDH18 E2F2 SLC16A14 NPIPA9 PRRT3 PCSK1 PAN2 ORC6 SLC7A6OS BCL2L1 LRBA PARN DALRD3 NR4A1 PHYH STAMBP DBNDD2 ELOVL5 SLC43A2 SOX18 SLC67A1 SLITRK5 ADAMTS15 ETV5 PRXL2C TAF15 DACH1 TBC1D3E DCAF8 OMA1 TRMT61A NSMCE2 HINT2 SOX2 TWNK APOL6 AFMID RAB3IL1 DHRS11 ZBTB37 KCNK1 WNT7B CCDC106 NPHP4 PPA1 C3orf18 ISG15 NDRG1 SHMT1 DHRS7 RGS10 BLTP3A MTSS2 CBY1 DHX58 RND1 C22orf23 CLEC2B WDR91 NUDT22 TNFRSF10C MDP1 RTL8B BACC1 MAFK XYLB SIRT5 COX15 CHSY3 HNRNPA1L3 NOL3 TGIF1 PCYT2 TBKBP1 NAGLU CDC45 SERPINB7 ZIC1 MYL12A FGFR1OP2 HUWE1 PKD1 NBPF1 CEP131 BID SLX4IP CYP27B1 AMH DEPP1 NCF2 SRF OLFML2B CPT2 C19orf44 BMP4 RNF217 POLR2K NTN4 PEA15 KDM4D P3H2 SLX1B ELF3 LDAF1 RNF215 SPATA2L PLEKHG1 NIPSNAP1 DNAJC22 CFAP263 CLDN1 TMEM177 OSER1 SLC22A4 JPH2 VMA22 SLC33A2 SH2D3A COX19 CRYBG2 SDC4 VPS33B PTCH1 UBAP1 NSMCE1 BLOC1S3 C10orf88 PCID2 BEND6 ZBED3 CMPK2 OSBPL7 IFT20 ZDHHC24 DGKI RPIA TADA2A PNO1 DCLK2 DHTKD1 SPSB2 MRPL40 ARHGEF9 ALDH3A1 LOXL3 MYLK NT5DC1 TIMP3 FBXO45 RETSAT SPRED1 PARP6 DET1 DUSP8 AKR1C1 GPR176 PEX1 SLX4 FNTA HLCS TUBB3 NR4A2 MTR ALDH5A1 RGL4 NHSL3 CCDC50 METRNL BRPF3 BRI3BP USP40 TENT4A MCCC2 APOLD1 CPSF3 PYCR2 DLG3 TMTC4 XBP1 FAM161B CSTF2T CYP27C1 MKS1 C1orf74 ACOT13 CRYBG1 TP53INP2 LNP1 ALDH6A1 ATP13A2 PM20D2 CTSO ALG6 AP4B1 ANO8 PPT1 PCDHGA9 OPTN DAPK1 CDC42SE1 TLR4 GJA1 MIEF2 PUS1 NREP ALDH16A1 PIGX STRADB HADH LIAT1 RNF214 ENTREP1 AMD1 ZNF185 RGMA PIK3C2B GTF2H1 SRR PARM1 ZC3HAV1 AVPI1 ZNF362 ANKRD11 PREPL PYROXD2 RABL2A TLCD2 MAP2K6 NRSN2 TTC39B SEPHS2 SH2D4A ATG16L2 TP53I3 PAPLN PKIB CSRNP1 ASB16 DYNC2I2 DERA GSTA4 RAB36 F8 PLSCR3 SACK1G POFUT2 CUL9 FAM120C NICN1 KRTCAP2 RALGPS2 KCTD11 DDX31 MTRF1L CYBC1 DLG4 ALDH7A1 SLC35F2 ZKSCAN5 BATF3 NAP1L5 ABHD14B MRPL24 PROSER2 SPANXD H2AC11 ZHX3 PIPOX PGAP3 RHNO1 ARHGEF28 SDCCAG8 EFHD1 ASAP3 BDH1 TOM1L2 CD14 MPPE1 KBTBD6 OASL PSMB9 ZNF69 FHL2 MEMO1 JMJD7 ADAT1 B3GALT9 THTPA HEXIM2 TMEM101 ARPIN LZTS1 CPT1C MAGI2 MLH1 PTRH1 DNAJB6 FDXACB1 AMDHD2 PLK2 MRPS6 SIAH2 PRPF40B TTC28 FAM234A LY96 MTOR GEM POLR2G PTPRE SEC22B CGRRF1 TRPT1 FOXA1 RFK OSBPL5 EPB41L4B FBLIM1 RNF182 MSRB2 NDP NRM PCDHGA1 PABIR3 CAPN10 EVI2B NUDT3 ZBTB22 SNAPIN ARHGEF6 TRIP10 ZRANB1 PARP9 YRDC NDRG4 IDE RMI2 TMEM254 TNXB FSTL3 SAV1 TXNRD3 FGF1 TAF4B DPY19L3 ARSG SPACA6 CLTCL1 SYT12 ST6GALNAC2 ZSWIM5 HBEGF ACSS1 PTCHD1 PGPEP1 UFL1 ENDOD1 SLC37A4 GUCY1B1 C4A BMF TMEM94 GLB1L ASTN2 SH3RF3 IL18BP GLE1 NCAM1 SINHCAF THBS4 TMEM175 CYSTM1 HMCN1 S100A4 NWD1 COA8 INKA2 SF3B6 LONRF3 CHMP4A PTK2B DNAJB5 CDK5RAP3 LATS2 OSGEP TEAD3 MED11 ABCA7 PBX2 ANK2 SPAAR HSPG2 COL21A1 SDC2 FOXK1 LRRC2 GNL2 ETS1 RYBP SLC9A8 FAM86B1 SLC12A6 RAB4B TNPO1 SLC4A3 SLC3A2 ZNF774 TUT1 FUT2 WNT10B TUBA1A RGS4 GAMT WBP1L CNST SLC35H1 STRADA RIN1 KAZALD1 TRIM9 PCYOX1L FASTKD5 TRMU BEND7 JDP2 B9D1 ATP9A GLYCTK TM7SF2 TMEM221 RBPMS DBNL EPM2A EEF2K ARB2A SPG11 SHC2 AFP CROT AJUBA CEP41 COA6 ATF4 TOP2A KCNJ8 SSH1 SLC38A6 TFEB SLC9A3 NEFL TMEM143 NEDD4L DPAGT1 DNHD1 ADM MSH5 PCDHB7 NCK2 NPIPA7 DUSP4 PLEKHG4 PMS2 POU3F2 WBP1 VIPAS39 IFITM1 GLG1 REEP6 HOXC6 EVI5L CHCHD4 MAMSTR CNTNAP1 KLF3 RPP25L LAMC2 NIP7 PEG10 MTHFR TMEM134 STXBP5 BTN2A1 RMDN1 TMEM141 TRIM45 FBXO36 SPRY3 MX1 VMAC UBN1 NXPE3 KLHL22 ACP6 FRMD6 PDRG1 WWOX SSH3 KIFC3 MATCAP1 ANKLE1 ZNF324B C1RL DRC8 KLC3 BET1L SOX21 MUTYH IL12A SSPN CLDN15 POLD4 TSPYL4 UBE2J1 PRAF2 COL4A6 PIGV FRMD3 SLFN5 COG4 SLC16A13 ANKRD10 LPCAT3 TMEM171 RAD51B CREB3L4 CREB5 C12orf75 PTPN18 MED30 NT5E STC2 TEPSIN DTWD2 MRAP2 STRIP1 RAB3B CFAP68 RASSF1 TOX MARVELD1 NEK8 ADAMTSL5 CCDC180 SLC45A1 TENT5C GNG2 UBE2E2 CFAP418 SGMS1 MLYCD MMP3 CCN2 BTN3A1 COQ8B GNB1L PCDHGB2 MRRF TSKU SLC24A1 AMIGO2 HNRNPD HDAC6 SSC5D SLC25A29 SARS2 PNPO PLBD2 KLF6 PGM2L1 ICA1 GABRQ CDC14B RFXANK ITGB4 LMLN CYTH3 FLOT2 ACBD4 SPATA20 DDAH1 TXNDC15 C17orf58 WDR31 GSTZ1 TBC1D4 ZNF207 TRIB1 NOL4L CCDC71 SIDT2 LFNG PHKB NAT9 ANK1 SHROOM1 LANCL3 GLIS3 NFKBIB ADD3 KIFAP3 STX3 LYAR IL27RA DUS2 TNFAIP3 XPC SYCE2 PPAN-P2RY11 KANK2 MINDY4 SERPINB8 NUCKS1 GDF15 TM4SF19 CCDC61 CAP1 LAMTOR5 TMEM182 ZSWIM1 DLX6 RNASEL MYL5 STAT2 PSMC3IP ZNF202 ZNF691 SFXN2 H2BC5 LIF PARP10 BEST1 PPIL1 HNRNPDL FOXD2 CRY1 MLLT11 PRKDC SIN3A DCAKD MRM1 PYCR3 PLEKHB1 RNF149 CDK8 LHPP GSS VPS13D PIGM ZNF619 RAB3A GFAP PMF1-BGLAP SETMAR OAS3 NLGN4X ITPRIP FGGY PGAP2 ATF3 PEX11B RWDD2B SLC38A3 LYRM4 FAM107B ZNF326 WTIP FMO5 RTKN VPS52 CCDC74A COL9A2 PLCH1 SYT11 CZIB ARHGEF40 WDR54 CENPP ARFRP1 ZIK1 ACACB HSD11B1L MBD1 BPGM PTCD2 TBCK HGSNAT CCDC86 MAP2K3 AFAP1L2 GATD3 XYLT2 CERS1 CLIP3 CDR2 PARP3 KBTBD4 PAQR8 CFAP251 ALDH3B1 KHDC4 TMEM107 SEC14L1 MR1 EVI2A RSL1D1 SPRY2 PPP2R2A SH3BP4 ALDOC LCMT2 NTPCR CAPN15 SLC2A12 TPM4 HOOK2 CHKA ZNF772 SMIM10L2A MAP1A INTS5 CCDC24 ZDHHC6 MED21 ACAA1 AGPAT1 SPATA13 NMI C6orf62 SHQ1 REXO5 ADRB2 RAB11FIP5 CLCN4 TPCN1 CLP1 AIRIM CPLANE2 RCAN1 NTAN1 RPRD2 SYDE1 PIK3R3 DLX5 PWP2 LTBP2 VPS16 GBA2 INTS15 PPP1R14C AMOTL2 STON2 TTC31 CDH10 SQOR SERPINE1 STK38 LYSMD4 CPED1 NES OPN3 SMIM10L2B ANGPTL4 USP30 SKIDA1 CRYL1 DUSP6 SCRN2 ALKBH6 MSANTD3 MAP3K12 TEX10 AGTRAP UPK3BL1 MSX1 COPG1 TMEM42 CDH13 KBTBD7 ATXN7L1 DYRK1B PBX1 ENOX2 CELSR2 LIG1 FBF1 MBTPS2 DBP GLS SEPTIN4 GGACT PRSS35 CCHCR1 SYNE3 IFT43 SP110 C2orf68 CYP4V2 NLRX1 ARHGAP25 PIP5K1A CTBP2 RIMBP3 CASTOR1 KIAA0513 SH3RF1 CCDC171 OVGP1 CRTC2 CRISPLD2 PCDH17 ZNRF2 GALNT17 CLBA1 BTN3A2 CSRNP2 POLR1C TNFRSF25 COPG2 DYNC1H1 GPRC5A DRAM1 PPARGC1A PPP1R3E PFN2 SWSAP1 RHEB ANXA2R PMAIP1 PARS2 NT5DC3 CBX7 SOX15 SLC1A3 NOP16 THBS1 IFIH1 RTEL1 RNF170 COQ4 ANKMY1 TAGLN ANXA4 PSMG4 VEGFC GRPEL1 LYRM9 CUL7 SP140 MAP2K1 TCN2 EME1 RIPOR2 ASB13 CCDC159 PLD2 MLKL DECR1 FAM149A WDTC1 MAFF ENTPD5 H2AC18 TMEM165 YARS2 PRR3 RNF24 LENG9 ERCC4 SMC1A MAGOHB SMURF2 AEN PRMT6 TINCR ACSF2 ORAI3 CD99L2 KLF4 NR1H3 TCAF1 FAH TGM2 HAUS4 ACADS NUDT8 COG8 TLCD1 CMTM3 GPRASP2 RECQL5 BCAN CAMK2N2 ZNF205 ZNF114 SKP2 C22orf39 PRUNE1 PPOX PRELID3A REX1BD CES2 GCDH MCTP1 FAM120B ACAD11 NDUFV3 MOCS3 EHHADH PLEKHO1 RPL36A-HNRNPH2 ELMO1 RBM15 MPLKIP KLHL27 SLC39A11 NBDY PEX39 STN1 TMEM8B PPP1R13L MPP3 RGS9BP B4GAT1 GJB2 RFTN1 ZNF217 ZNF462 SLCO4A1 SAT1 DHRS3 SLC35E2B DYNLT2B PTPN21 RIN2 LMF2 JMJD6 RPRM FGF5 VAMP2 GPR3 ENPP6 IGF2BP2 KATNB1 USP31 UTP18 ABCB6 NPIPA1 APEH RAB29 SNX22 SLC7A6 EEF2KMT LCAT TTC12 INPP1 PALM2AKAP2 NCSTN SLC25A43 CNBP RUSF1 FAM13B GSAP PDE1C AKR1B1 LZTS3 ADGRE1 MFHAS1 PDE9A ZCWPW1 MIMS1 RFT1 BTN3A3 FDXR EHBP1L1 NRG1 PFKL SMIM14 FAXC GRIPAP1 NMNAT1 NPIPA8 NAA80 IRS1 ACOX1 EML3 TOR3A NFE2L3 ZNF175 TPST2 TEP1 ACP1 MED18 C11orf71 KIAA0319L AJAP1 UBE2D2 TMEM102 TNS2 TK2 DIPK1A KLHL4 MANSC1 C3orf62 KIAA1671 ERRFI1 KIAA1143 FANCF ABTB2 TSHZ1 ABCA1 CENPH ANKRD40 C14orf132 BCAR3 EDN1 SPEG FBXO4 TMEM38A YJEFN3 POLR1G ANO7 FEZ2 ZNF784 CNPPD1 GADD45B HSBP1L1 ZC3H10 CRAT RRAS2 TSC22D4 MAPK8 ZYX TPM1 CUBN HDAC7 AHCYL1 CRABP2 CCDC28B RADX NIT2 MARK3 PARP1 TMEM53 ATG10 DLX2 TMEM129 VAX2 ZNF76 KICS2 SERPINH1 ZBTB3 KAT14 STARD10 SPIN4 TRAPPC1 CAT C5 ACAD10 IER5 DHX34 PPP1R3D DCUN1D5 ZNF18 GBP1 HLF PINK1 PAOX TSPAN5 SMAD1 SDC3 PPP1R15A PDGFC COX20 D2HGDH TMEM44 TMX4 AMACR PRRG4 S1PR1 ANKRD13C OSCP1 RAP1GAP2 PRKAG2 SNRPG GPHN BDNF SRBD1 KSR1 SELENOS RBKS RBM43 CDPF1 ERMAP RFLNB IFITM3 GADD45A VLDLR PCDHGA4 STBD1 FUZ SLC48A1 AFAP1L1 IL11 SYDE2 CMC2 TTLL1 PLCXD1 PTK7 MAP3K6 ITGB3 TPD52L1 NDST2 SLC5A3 FMC1 SPACDR PRRT2 MAP6D1 TSHZ2 CYFIP2 NAT14 HRCT1 TMEM39A JRK SMIM29 AGTR1 SREBF1 SPRY4 DHRS4L2 MAST4 DUSP5 C2orf81 NYAP1 TKFC MVB12A COG5 GLIPR1 IRAK4 FOS PPIP5K1 IFT122 CDR2L ABCC9 STX1A ARSD RPUSD3 NUMB PLAUR BKGD TIRAP KCNAB2 RUFY1 IL31RA AJM1 ZNF697 SOCS7 PCDHB2 TMEM70 BMPER REXO2 TMEM45A SLC35G2 SRGAP3 ETFB CYB561D1 CAB39L IFI35 PICK1 METTL27 TRIM65 WDR5B AKNA CDC26 IQCJ-SCHIP1 DHX15 CCNB1IP1 KRT15 KCNK2 METTL3 MORN4 FOSB F8A1 TARBP1 CHIC2 FBXW4 S1PR3 HERC6 SH2B3 CADPS2 NUDT18 SYNE1 FUT8 ACTR5 RPS27L BLOC1S5 AHNAK2 PCDHB9 KHK SLC36A1 SMG5 EID2B IFT70A ZPR1 RAPGEFL1 LRSAM1 THBS3 TIAM2 TET3 TM4SF1 ZNF671 FAM187A IDH2 IL18 SRD5A3 CBX5 ZNF862 PIERCE1 CHRNB1 DEGS1 INTS3 B3GNT9 SESN3 JUN MRPS18B COL4A5 EPHA3 DISP1 COL5A1 SEC61A2 RAD51D SLC4A8 ST3GAL6 TRIM11 CRISPLD1 SDHAF4 C16orf95 HUS1 ADAMTS6 ASH2L CIRBP ZC3H11A WLS SCARA3 RAB6B ZNF618 PEX6 ZNF580 LOC102724023 MCOLN2 FIBP CCDC142 KDM8 MAP1LC3B H2AC19 MXD3 CBARP SLC27A3 CYB561 IFT140 LAP3 CENPS PIGZ OAS1 PRICKLE2 MYORG TMEM256 LRTOMT P3H4 OAS2 E2F5 G6PC3 ARMC2 ANKEF1 TGFB2 PLCD1 KIAA0319 AKIRIN1 SLITRK3 PDGFB BPHL IRAK2 CYB5D2 ABHD16A MRPS21 PIK3AP1 TXNL4B CDON CKS2 ZFTA SH3PXD2B SAMD4A EBF1 ZNF287 PDP1 C2CD2 POLR3GL OBSL1 SLC25A11 SFI1 MYC DOP1A TCEA2 FUBP1 SLC44A2 DUSP3 SLC27A1 KCNMB4 IKZF4 PAGR1 SMIM3 ASL POMK GRIK2 PPP2R5B ZNF232 AXIN1 ANKS3 ZNF536 DGKA TIAL1 IGFBP3 HSPA6 KCMF1 ZDHHC23 PIGP PTTG1IP NFIC RBFA ARRDC2 NPAS2 GRIP1 DLC1 CLCF1 MICALL2 NIT1 GATA2 ZBTB14 MBLAC2 RNF213 SPHK1 NQO2 FRAT1 R3HDM2 MICAL1 ROGDI CNPY4 PHETA1 ST7 COPA MXRA8 BRD3OS SMARCA2 SIGMAR1 ETV4 H6PD TRAPPC9 ALAD PDCD1LG2 BLOC1S4 TUFT1 PIGW AAAS PPM1L ELOC FUCA1 TNFRSF11B LURAP1L TARS2 SUOX AMIGO1 COQ8A BCL9 APOL1 GPR75 GOLGA1 KHDRBS3 GNPNAT1 TRANK1 DDX17 ERMARD SPTAN1 SELENOK FAM219B HAUS5 NGF UIMC1 KIF17 VSIG10L GALNT16 ZBTB8B PVR ZDHHC12 SSBP2 ECSIT ERLIN2 SLC39A14 TXNRD1 PCYT1B TRIM66 SDSL DGCR6 EGR1 TPCN2 ZNHIT2 ARFGAP2 GVQW3 HEMK1 MAGEE1 ATP1B3 NPIPA5 DCAF11 CRELD1 GSDMB HMGCL RMI1 BABAM2 SLC50A1 GATC UCP2 SEMA5A ZNF599 CRLF3 MCC APOBEC3F SAP30L FOSL2 ABCC2 KLC4 CD274 ENHO METTL5 SLC9A5 RNF44 KRT80 FAM124A IER3 ZNF263 SERINC5 DMPK SEMA4F ENOX1 RUSC2 XRRA1 XRCC1 HIBADH HDDC3 PAAF1 ABL2 PAPPA SIX5 ANTXR2 EMP1 SEMA7A THNSL1 ZSWIM3 CAV2 VPS35L SIRT3 KMT2B MEIS2 DCP1B SOX12 HOXD11 HEATR6 FOXRED1 PPP1CC MAGEF1 FHIP2B GANC ST3GAL3 NHLRC3 UNC5C ATP8B1 IL15 QTMAN ROM1 RRAGC PFDN1 DBN1 SLC22A23 SLC26A1 RBBP9 SLC25A10 PCDHGB1 CA13 PAX8 PCDHB16 DHRS4 FAM89A PLPP6 STOX2 AGFG2 NEURL1B CASQ2 FYCO1 FAM193B REXO4 CEACAM19 SHISA2 RAB26 UBA7 TNIP2 WDR25 PRDX1 AOC2 ACP2 CXXC1 ACY1 CCDC89 PITPNC1 SLC16A9 CNDP2 ZSWIM4 SPANXB1 AMMECR1L ZNF436 PSMB10 ARG2 CALML4 NRP1 WDR45B TRADD TMEM187 ANKLE2 HEXD ATP6V1C2 STARD13 ZNF688 FBN1 UBE3B INAFM1 ATP23 TUBB NOAZFP CNN1 TBL1X PCDHB3 STOML1 GTF2E2 PXDC1 FBRSL1 PIP5KL1 SLC25A51 ACTMAP ARHGEF4 CCND1 STX11 DNAJC30 MIB2 NT5C2 SMAD7 IFT172 TENM4 ZMYND8 RILPL2 ETFBKMT ADARB1 ATP5PD TMEM161A ADAMTS10 AP3B2 PRR12 ZNF554 MAGED1 CHST11 CCN1 PNP KIF26B PTRH2 RPS6KA2 DNAJC16 ADCK1 KCNJ14 OXLD1 ATAD3B POLR3E CYP26B1 ABCA2 MAF
Column: 41598_2025_97688_MOESM7_ESM.xlsx-U251-gene_name

Paper: PMC12000443 (part 1 of 2)
